Paper: PMC11621011
Source: Rummagene, which extracts columns of genes from supplementary tables. Genes are given as human symbols even where the study used another organism, and not in the table's order.

Column: Table1.docx-1-Table_2_Primer_Sequences
Genes (6): CXCL13, CCL19, RPL32, CXCL1, CCL2, CXCL2
